Paper: PMC6052488
Gene lists read by software from the paper's tables and supplementary files (Rummagene). Names were converted to human gene symbols, whatever the organism studied; row order is not kept.

Column: ACEL-17-na-s007.xlsx-Table_S2-Unnamed_4
Caption: 0.8, representing the BCAM, NECTIN2, TOMM40, APOE, and APOC1 genes in region 19q13.3 (Table **S2**)  Click here for additional data file
Genes (5): APOC1, APOE, BCAM, NECTIN2, TOMM40

Column: ACEL-17-na-s010.xlsx-Table_S5C-Unnamed_4
Caption: in Table S3. Functional annotation of the 30 selected SNPs is given in Table **S5A–C**  Click here for additional data file
Genes (7): APOC1, APOC2, APOE, BCAM, NECTIN2, TOMM40, ZNF155
